Source: Rummagene, which extracts columns of genes from supplementary tables. Genes are given as human symbols even where the study used another organism, and not in the table's order.

Genes (25): CD2AP CASS4 SORL1 APOE PTK2B MEF2C CD33 BIN1 EPHA1 ABCA7 APP ACE TRIP4 NME8 ZCWPW1 INPP5D CELF1 FERMT2 DSG2 TREM2 HLA-DRB1 CR1 PLD3 CLU PICALM
Column: 41398_2021_1677_MOESM1_ESM.xlsx-supp_table2-table_S3_tagSNP_result
Caption: The ADGC GWAS data comprised 3**1**  supplementary tables and figure

Genes (188): MARK4 SOCS1 FBXO46 EMG1 PVR ADAMTS1 PRKD2 PHB2 ARHGEF3 DMPK EML2 HLA-DQA2 EXOC3L2 SMOX SCARA3 CLASRP HLA-DRB1 BCAM CLUL1 SLC24A4 EXOSC10 TOMM40 NUP160 STAG3 GPRC5B STRN4 TSPOAP1 ZNF225 ALKAL2 CEACAM16 KCNH6 SDS APH1B ARHGEF10L RAPSN PPP1R37 MS4A6A NYAP1 FOLR2 MS4A2 ZKSCAN5 SSBP4 KAT6B TRAPPC6A MYPOP PVRIG CIRBP PTK2B FNBP4 OSER1 SYTL2 TAS2R60 ADA SH3GLB1 KNOP1 TRIT1 ADAMTSL3 CSTF1 TREM2 APOC2 TRIL MS4A4A LRRC8D RERE ZNF223 SIK2 SPDYE3 TSPAN14 MVB12B IQCK LRRC25 ZCWPW1 SH3YL1 UBE2L3 BCL3 MS4A4E CR2 ACP1 ZNF296 TRAM1 ECE1 TAP2 MS4A6E CHRNA2 SHARPIN CLPTM1 FFAR3 BLOC1S3 PNOC HARS1 GEMIN7 RABEPK LILRA5 CEACAM19 TRIB3 ZSCAN21 IFT38 RBCK1 PICALM NTRK1 ACE MAP3K7 MYCL HSPA2 GAL3ST4 MTCH2 INPP5D ALDH4A1 ZNF222 FKRP SH2D4B ACP2 RAB3IL1 FAM180B BIN1 MYBPC3 EP300 SNRPD2 PSMC3 PATJ TRHDE CASS4 SLC39A13 ARHGAP45 CELF1 ABCA7 DDX41 NECTIN2 FKTN LTBP2 APOC4 SPATA6L SUDS3 NAV3 FAM193B INPPL1 KLC3 SCARB1 YDJC RILPL2 TBC1D1 MFSD2A PFDN1 NPC2 TMCC3 MADD AREL1 RNF43 SPI1 APOE HBEGF DMWD CYP3A7 L3MBTL2 C1QTNF4 AP2A2 RABEP1 POU2AF3 HLA-DQA1 CCDC116 TAF6 TMEM163 NKPD1 RRS1 PTPRJ CLU LAMTOR4 CR1 GRIN3B CD2AP APOC1 CBLC MTDH AP4M1 CD33 SYMPK SIX5 GPC2 FXYD5 NDUFS3 MT1G GDAP1L1 CHADL C17orf67 DEXI TTC8 KBTBD4 VPS13D
Column: 41398_2021_1677_MOESM1_ESM.xlsx-supp_table4-the_MASHR_models_statistics_are_from_elastic_net_models
Caption: The ADGC GWAS data comprised 3**1**  supplementary tables and figure

Genes (187): FAM193B ACP2 SHARPIN RNF43 ADAMTSL3 PRKD2 NYAP1 PICALM APOE TBC1D1 PFDN1 CASS4 ZCWPW1 GPRC5B HSPA2 CEACAM16 KAT6B GAL3ST4 TRHDE CHRNA2 LRRC8D MARK4 ALKAL2 MS4A4A C1QTNF4 CBLC NTRK1 PTK2B ARHGEF3 SH3YL1 HLA-DQA2 TRAPPC6A AP2A2 HBEGF MS4A4E NPC2 NECTIN2 RBCK1 PTPRJ AREL1 RILPL2 ZSCAN21 TAP2 MFSD2A AP4M1 CD33 TSPOAP1 SPDYE3 BLOC1S3 TRIB3 POU2AF3 CHADL PHB2 CSTF1 RERE SNRPD2 SYTL2 HLA-DQA1 DEXI SLC39A13 IQCK LTBP2 KBTBD4 CYP3A7 SH2D4B SCARA3 BIN1 SIK2 ZNF223 PSMC3 NUP160 KNOP1 CR2 SPATA6L TRIT1 LILRA5 TOMM40 INPPL1 PNOC EP300 PATJ SOCS1 CLUL1 CD2AP VPS13D SIX5 GDAP1L1 DMPK RRS1 MVB12B STAG3 CIRBP FNBP4 TTC8 L3MBTL2 SCARB1 FKTN TAS2R60 MTCH2 OSER1 SIGLEC5 MYPOP PVR LRRC25 NKPD1 CLPTM1 FBXO46 FOLR2 INPP5D RAPSN FXYD5 YDJC ADA RAB3IL1 STRN4 GPC2 ZNF296 CR1 APOC1 TRIL ECE1 ZKSCAN5 HLA-DRB1 UBE2L3 BCL3 LAMTOR4 EXOSC10 MS4A6A SLC24A4 TMCC3 CLU SPI1 EMG1 RABEP1 GRIN3B APH1B EML2 EXOC3L2 MT1G MTDH CCDC116 SDS PPP1R37 HARS1 SUDS3 ABCA7 DMWD C17orf67 NAV3 IFT38 MYCL APOC2 GEMIN7 ARHGEF10L MADD SSBP4 FAM180B TREM2 ALDH4A1 PVRIG SH3GLB1 KLC3 NDUFS3 KCNH6 CLASRP ACE APOC4 SYMPK TSPAN14 TAF6 FFAR3 MS4A6E SMOX ADAMTS1 MAP3K7 TMEM163 CEACAM19 FKRP ZNF222 TRAM1 BCAM RABEPK MS4A2 CELF1 MYBPC3 DDX41 ACP1
Column: 41398_2021_1677_MOESM1_ESM.xlsx-supp_table4-Unnamed_2
Caption: The ADGC GWAS data comprised 3**1**  supplementary tables and figure

Genes (20): EXOC3L2 NKPD1 CEACAM16 APOE NECTIN2 MS4A4E BCAM CR1 CEACAM19 BIN1 APOC1 TRAPPC6A ZNF296 LILRA5 TOMM40 CLPTM1 PVR APOC4 MS4A6A APOC2
Column: 41398_2021_1677_MOESM1_ESM.xlsx-supp_table5-Unnamed_2
Caption: The ADGC GWAS data comprised 3**1**  supplementary tables and figure

Genes (170): CLASRP FNBP4 PATJ EXOC3L2 MARK4 KBTBD4 PTPRJ MTDH DDX41 SPDYE3 HBEGF MYBPC3 LTBP2 SIK2 HSPA2 INPPL1 TBC1D1 PVR SLC39A13 MS4A6A GRIN3B HLA-DQA1 IFT38 NPC2 VPS13D TSPAN14 MS4A4A TRIT1 NKPD1 CLU CLPTM1 TRAPPC6A SCARB1 L3MBTL2 FFAR3 SSBP4 SH2D4B NDUFS3 MS4A6E AP4M1 DMWD TMEM163 STRN4 CR2 POU2AF3 SHARPIN APOC4 ABCA7 EMG1 ALKAL2 BLOC1S3 CCDC116 FXYD5 TMCC3 SUDS3 MYCL FAM180B RRS1 PHB2 MVB12B APOC1 TAF6 EP300 TRHDE SIX5 SLC24A4 CEACAM19 CEACAM16 KCNH6 APH1B YDJC BCL3 LRRC8D EXOSC10 BIN1 PFDN1 PSMC3 GPC2 APOE DEXI DMPK PICALM TAP2 C17orf67 STAG3 CELF1 MS4A2 FAM193B ALDH4A1 PPP1R37 ACP1 SDS RABEPK APOC2 SPI1 FBXO46 ACP2 FKRP RERE GPRC5B ACE CR1 CSTF1 SYMPK SH3YL1 CLUL1 SH3GLB1 CBLC IQCK TSPOAP1 LRRC25 LILRA5 TRAM1 NECTIN2 TOMM40 BCAM PTK2B RILPL2 SPATA6L NAV3 RABEP1 MTCH2 ARHGEF10L NYAP1 PRKD2 HLA-DRB1 ZSCAN21 KAT6B CD33 TREM2 MS4A4E SNRPD2 RAB3IL1 ZCWPW1 SCARA3 OSER1 CYP3A7 CD2AP ECE1 C1QTNF4 FOLR2 ZNF296 SMOX MT1G MADD GAL3ST4 FKTN LAMTOR4 GDAP1L1 ADAMTS1 GEMIN7 RBCK1 KNOP1 PVRIG NUP160 AREL1 INPP5D TRIL SIGLEC5 ADAMTSL3 MAP3K7 EML2 CHADL RAPSN TRIB3 CASS4 NTRK1 CHRNA2 CIRBP MFSD2A
Column: 41398_2021_1677_MOESM1_ESM.xlsx-supp_table6-Unnamed_2
Caption: The ADGC GWAS data comprised 3**1**  supplementary tables and figure

Genes (34): PVR DMWD FABP1 APOC1 PICALM ACOT8 ISOC2 CR1 CTSA CNN2 NECTIN2 MS4A4E ASPG APOC4 BCAM EXOC3L2 CLU ZNF296 TRAPPC6A APOE CLPTM1 EML2 APH1B SYMPK PSMC3 APOC2 PLTP ZSWIM1 SLC39A13 CEACAM19 SCARA3 ACP2 ABCA7 BIN1
Column: 41398_2021_Article_1677.nxml--Unnamed_0
Caption: all 49 GTEx tissues across organ systems. In the cross-all and cross-brain tissue models, **3**  The significant genes in cross-tissue modelsGenesAPOENECTIN2APOC1APOC4BCAMAPOC2BIN1TRAPPC6AABCA7CNN2CLUZNF296CLPTM1EXOC3L2CEACAM19SLC39A13ASPGCTSAACP2PICALMPSMC3ZSWIM1FABP1ACOT8APH1BMS4A4ECR1PVRPLTPSCARA3DMWDSYMPKEML2ISOC2

Paper: PMC8648734
